Gene lists read by software from the paper's tables and supplementary files (Rummagene). Names were converted to human gene symbols, whatever the organism studied; row order is not kept.

Genes (7): MGMT, MSH6, CDKN2A, CD274, MLH1, PMS2, MSH2
Column: 41598_2023_Article_34404.nxml--Biomarker
Caption: chordoma with premetrexed after failing several lines of standard therapy and off-label therapies. In **2**  Comprehensive tumor profiling to assess DNA, RNA, and proteins in the three recurrent chordoma casesTMLMSICDKN2AMGMTMLH1MSH2MSH6PD-1PMS2PD-L1TS

Paper: PMC10163028
